Paper: PMC10169887
Gene lists read by software from the paper's tables and supplementary files (Rummagene). Names were converted to human gene symbols, whatever the organism studied; row order is not kept.

Column: 11250_2023_Article_3609.nxml--Locus
Caption: A panel of 48 SNPs from **1**  Details of SNP ID, gene, and chromosome at the 48 SNPs panel used in the studyTLR5TLR8TLR2IL1R1_2IL2_1IL2_2CRYL1RARαMAPRE1SOCS2SLC40A1TLR7
Genes (8): CRYL1, MAPRE1, SLC40A1, SOCS2, TLR2, TLR5, TLR7, TLR8
